Paper: PMC11430089
Gene lists read by software from the paper's tables and supplementary files (Rummagene). Names were converted to human gene symbols, whatever the organism studied; row order is not kept.

Column: cimb-46-00598.nxml-Table_3-Marker
Genes (6): CD22, CD5, CD81, FCER2, PTPRC, SPN
